Paper: PMC11352245
Gene lists read by software from the paper's tables and supplementary files (Rummagene). Names were converted to human gene symbols, whatever the organism studied; row order is not kept.

Column: cells-13-01311.nxml-Table_4-Protein
Genes (6): DPP4, EEF2, FN1, GOT1, PDHB, WASL
